Source: Rummagene, which extracts columns of genes from supplementary tables. Genes are given as human symbols even where the study used another organism, and not in the table's order.

Genes (15): MAD1L1, MAMSTR, CYP1A1, ADH1B, CTNNA2, IZUMO1, CADM2, APOE, CCDC171, KLB, L3MBTL4, FTO, FGF21, ARL17B, GCKR
Column: 41380_2020_Article_697.nxml--Nearest_gene; 41380_2020_697_MOESM3_ESM.xlsx-Table_1_Lead_SNPs-Unnamed_7; 41380_2020_697_MOESM3_ESM.xlsx-5_2_GWAS_summary_statistics-Unnamed_13; 41380_2020_697_MOESM3_ESM.xlsx-5_4_Overlapping_loci-Unnamed_12
Caption: follow-up analyses below are based on the combined discovery and replication samples (N = 235,39**1**)  Diet composition lead SNPsGCKRAC007100.1CTNNA2AC133680.1AC092422.1CADM2KLBADH1BSNORD66MAD1L1AC022784.6CCDC171CYP1A1FTOAC087565.1ARL17BAP005230.1L3MBTL4APOEMAMSTRIZUMO1FGF21

Genes (20): RARB, CCDC171, SNX17, ADH1B, CADM2, MAMSTR, KANSL1, APOC1, MAPT, GCKR, RASIP1, WNT3, FTO, KLB, APOE, IZUMO1, NECTIN2, FUT2, NSF, FGF21
Column: 41380_2020_697_MOESM3_ESM.xlsx-5_6_Catalog_Lookup-Unnamed_10
Caption: Supplementary table

Genes (12): GCKR, STH, KANSL1, CRHR1, MAPT, ADH1B, CCDC171, IZUMO1, RASIP1, APOE, FUT2, SPPL2C
Column: 41380_2020_697_MOESM3_ESM.xlsx-6_4_Protein_Alter-Unnamed_1
Caption: Supplementary table

Genes (11): KHK, IZUMO1, UGDH, MAMSTR, SNX17, RASIP1, NTN5, KRTCAP3, FNDC4, GCKR, NRBP1
Column: 41380_2020_697_MOESM3_ESM.xlsx-6_5_GTEx_eQTL-Unnamed_12; 41380_2020_697_MOESM3_ESM.xlsx-6_5_GTEx_eQTL-Unnamed_13
Caption: Supplementary table

Genes (17): RASIP1, SEMA7A, IZUMO1, SPPL2C, FMNL1, LRRC37A2, PLEKHM1, WNT3, CADM2, MAP3K14, PAPOLG, ARHGAP27, KANSL1, ARL17B, MAMSTR, NTN5, RPP25
Column: 41380_2020_697_MOESM3_ESM.xlsx-6_5_GTEx_eQTL-Unnamed_35
Caption: Supplementary table

Paper: PMC7767645
